Paper: PMC12015567
Gene lists read by software from the paper's tables and supplementary files (Rummagene). Names were converted to human gene symbols, whatever the organism studied; row order is not kept.

Column: CNS-31-e70352.nxml-TABLE_1-Gene
Genes (9): RHOA, SRC, BDNF, ITGB3, ITGAV, FGF2, GAPDH, NAMPT, VEGFA

Column: CNS-31-e70352.nxml-TABLE_2-RF
Genes (17): MAPK14, PRKDC, GSK3B, CASP1, MME, MAOA, JAK2, FPR2, HMOX1, ILK, PTGS2, LNPEP, SAE1, FLT3, PIK3CG, TGFBR1, QPCT

Column: CNS-31-e70352.nxml-TABLE_2-SVM_REF
Genes (17): CASP1, FLT3, GSK3B, GPR17, JAK2, MAPK14, ILK, FPR1, MAOA, AURKA, CDK2, SAE1, PTGS1, HMOX1, PIK3CG, LNPEP, FPR2

Column: CNS-31-e70352.nxml-TABLE_2-LASSO
Genes (12): LNPEP, FLT3, AURKA, PTGS1, HMOX1, SAE1, CASP1, PIK3CG, ILK, MAPK14, MAOA, GSK3B

Column: CNS-31-e70352.nxml-TABLE_2-COMMON_GENES
Genes (10): MAOA, MAPK14, GSK3B, ILK, SAE1, LNPEP, HMOX1, CASP1, PIK3CG, FLT3
